Source: Rummagene, which extracts columns of genes from supplementary tables. Genes are given as human symbols even where the study used another organism, and not in the table's order.

Genes (211): ABCB7 ACLY ADSL ARL2 ATP1B3 ATP6V0C BUD31 CAD CCT2 CCT4 CCT5 CDC5L CDK1 CDK9 CENPK CENPM CHERP CINP CKAP5 CLNS1A COPS6 CPSF1 DAD1 DBR1 DDX19A DDX3X DDX46 DDX54 DDX6 DHDDS DHFR DHX15 DNA2 DNAJC17 DOLK DUT ECD EEF1A1 EIF2S1 EIF2S3 EIF3B EIF5B ELP3 ESPL1 EXOSC3 EXOSC4 FBL FCF1 FDX2 GADD45GIP1 GFPT1 GINS2 GMPPB GRPEL1 GTF3A GTF3C3 GUK1 HCFC1 HMGCS1 HNRNPU HSD17B10 HSPA5 HSPA9 HSPD1 HSPE1 IARS1 IMP3 INTS15 ISCU ISY1 KIF11 LDB1 LRPPRC LSM2 LSM6 LTO1 LUC7L3 MAT2A MCM3 MED11 MED30 MYC NAA25 NCAPG NDC80 NEDD8 NHP2 NOP56 NOP58 NUBP1 NUP133 NUP155 NUP160 NUP98 NUS1 OSGEP PAFAH1B1 PCNA PDRG1 PES1 PFAS PFDN2 PGK1 PHF5A PMPCA POLA1 POLD2 POLR1D POLR2B POLR2D POLR2I POLR2L POLR3B POP7 PPP4C PRPF19 PRPF8 PSMA5 PSMA7 PSMB4 PSMB7 PSMC4 PTPMT1 PUF60 QARS1 RACK1 RANGAP1 RBBP4 RBM25 RPIA RPL10A RPL11 RPL17-C18orf32 RPL18 RPL24 RPL27 RPL28 RPL3 RPL31 RPL32 RPL35A RPL6 RPL8 RPL9 RPN1 RPP21 RPS11 RPS13 RPS14 RPS18 RPS19 RPS20 RPS28 RPS4X RPS6 RRM1 RRM2 RSL24D1 RTEL1 RUVBL1 RUVBL2 SAMM50 SARS2 SDHD SEC13 SETD1A SF1 SF3A1 SF3A2 SF3B3 SF3B4 SMU1 SNAPC2 SNRNP200 SNRPD1 SNRPD3 SNRPF SNU13 SPOUT1 SRBD1 SRSF1 SRSF2 SRSF3 SUPT16H TAF1C TARS1 TIMELESS TP53RK TPI1 TRRAP TTI1 TUBA1B TYMS UBA1 UBL5 UBTF URB2 UTP20 UTP3 UXT VARS1 VCP VPS25 WDR43 WDR75 WDR82 XPO1 YARS1 YRDC ZNHIT2 ZPR1
Column: 41598_2023_38810_MOESM6_ESM.xlsx-Core-essential-Gene_name
Caption: could gain new insights into key cellular processes and find important targets for disease therapies3,**4**  Supplementary Information 6

Genes (16): AHCYL1 COMMD3-BMI1 DCAF1 FLVCR1 GATA1 GOLGA6L10 ISY1-RAB43 MED23 NBPF14 OGDHL PMF1-BGLAP RIC1 SMCHD1 SSBP1 TMCO6 WRNIP1
Column: 41598_2023_38810_MOESM6_ESM.xlsx-K562-Gene_name
Caption: could gain new insights into key cellular processes and find important targets for disease therapies3,**4**  Supplementary Information 6

Genes (11): CDK6 H2AC13 H2BC10 HMGCL MEN1 POLE4 SLC25A19 SLC7A1 UHRF1 VPS36 ZNF598
Column: 41598_2023_38810_MOESM6_ESM.xlsx-Jurkat-Gene_name
Caption: could gain new insights into key cellular processes and find important targets for disease therapies3,**4**  Supplementary Information 6

Paper: PMC10354020
